Gene lists read by software from the paper's tables and supplementary files (Rummagene). Names were converted to human gene symbols, whatever the organism studied; row order is not kept.

Genes (6): ACE2 ARID1A CTSL JMJD6 KDM6A SMARCC1
Column: djph-75-009.nxml--Gene_Symbol
Caption: was then compared to the statistical estimate made in the beginning of the project (**Table 3**)  NCC Vero-E6 CARES Act Grant ResultsEstimated from BulkACE2ARID1ACTSLJMJD6KDM6ASMARCC1

Paper: PMC9124558
